Paper: PMC4542630 (part 1 of 2)
Source: Rummagene, which extracts columns of genes from supplementary tables. Genes are given as human symbols even where the study used another organism, and not in the table's order.

Column: srep13336-s2.xls-All_genes_Normal-Supplementary_Data_S1_Top_200_transcripts_and_protein_genes_with_the_highest_measured_gene_expression_in_FPKM_in_the_studied_pregnancy_outcomes
Caption: Supplementary Data S1
Genes (122): CRIM1, PLPP3, LNPEP, RBBP6, SQSTM1, IGFBP3, CSH2, SGPP1, PSG2, NIBAN2, CSH1, HSPA5, OAZ1, DAB2, PSG6, TENT5A, AFF1, RHOBTB3, PSG9, FBLN1, TFPI, MFSD2A, HTRA1, CAPN6, SPINT2, ACTG1, IGF2, ADAM12, GRN, HSPA8, PSAP, SLC2A1, FBN2, EPAS1, F13A1, COL4A2, CEBPB, DUSP1, H1-2, SPTLC3, TFPI2, DAPK1, COL4A1, PEG10, C1orf115, HBB, MAN1A2, VGLL3, TM9SF2, RHOB, SPP1, STT3B, PSG4, COL3A1, RASA1, EGFR, CALR, TGM2, KRT23, PSG3, VIM, HSP90B1, CLTC, ITGB1, SRSF5, AOC1, CANX, PAPPA2, EVA1B, PAPPA, ANXA1, H2AC6, ADM, MAN1C1, HSPB8, SAT1, ITM2B, DDB1, ALPP, AHNAK, HSD3B1, PSG1, SERPINB2, B2M, NEK7, CD59, CGA, MCL1, MMP11, SPARC, SLC7A2, SLC43A2, PPP1R15B, JUND, SEMA3B, PSG5, EEF2, SVEP1, TFRC, H4C3, PSG11, AMFR, GDF15, FN1, TIMP2, KMT2C, MBNL3, SERINC1, KISS1, EEF1A1, KRT19, EBI3, NECTIN3, SERPINE1, FURIN, THSD7A, CYP19A1, CD63, PGF, PLIN2, HSD17B1, SDC1

Column: srep13336-s2.xls-All_genes_Normal-Unnamed_1
Caption: Supplementary Data S1
Genes (123): SPINT2, SLC7A2, PSG5, CRIM1, HBB, MFSD2A, AMFR, MAN1C1, H4C3, PSAP, F13A1, VIM, IGFBP3, SERINC1, PSG4, OAZ1, TFPI2, GDF15, PSG2, HTRA1, SEMA3B, AHNAK, VGLL3, NIBAN2, KRT23, TIMP2, LNPEP, CAPN6, HSPA8, TFRC, PSG3, SVEP1, KMT2C, AOC1, SDC1, SERPINE1, FBLN1, PSG6, ITM2B, EBI3, PLPP3, RHOB, SRSF5, H1-2, HSD17B1, H4C4, B2M, EEF1A1, TFPI, CD63, HSPB8, NECTIN3, PAPPA, SPP1, JUND, THSD7A, PSG9, AFF1, TM9SF2, RBBP6, SPTLC3, FN1, NEK7, DDB1, COL4A1, SLC2A1, MBNL3, RASA1, HSP90B1, PSG11, SLC43A2, CD59, CANX, CSH1, MCL1, ALPP, COL3A1, FBN2, DAB2, DAPK1, FURIN, SPARC, ITGB1, SQSTM1, PEG10, EEF2, MMP11, KRT19, RHOBTB3, PGF, KISS1, ADAM12, CALR, ANXA1, PLIN2, CGA, MAN1A2, TGM2, EVA1B, STT3B, HSD3B1, SGPP1, TENT5A, PAPPA2, EGFR, CYP19A1, CEBPB, H2AC6, DUSP1, PPP1R15B, EPAS1, SERPINB2, COL4A2, PSG1, IGF2, SAT1, GRN, ADM, C1orf115, CSH2, ACTG1, HSPA5, CLTC

Column: srep13336-s2.xls-Protein_coding_genes_Normal-Supplementary_Data_S1_Top_200_transcripts_and_protein_genes_with_the_highest_measured_gene_expression_in_FPKM_in_the_studied_pregnancy_outcomes
Caption: Supplementary Data S1
Genes (194): EZR, ARGLU1, HTRA1, EEF2, SLC7A2, IFI6, STEAP4, KRT18, RHOBTB1, ATP1A1, SLC3A2, MTMR4, ALPP, CANX, PLPP3, RPN2, EIF4A1, NEK7, TNKS2, RPL4, DUSP1, LAMC1, CLTC, SPP1, SERINC1, RASA1, FSTL1, HSD17B1, VIM, COL1A2, MMP11, KMT2C, HSPA5, HSD3B1, CD63, BSG, CGA, PSG11, HBB, EGFR, LNPEP, HSPA8, PSG1, PEG10, TIMP3, ITGB1, EVA1B, AHNAK, CAPN6, PSG4, UBC, RHOB, AMFR, AZIN1, P4HB, IGF2, SVEP1, DAB2, PSAP, CD59, IGFBP3, SQSTM1, SRSF5, GDF15, EIF4G2, PSG3, SLC2A1, ADAM12, PSG5, SPINT1, IFI30, PLIN2, ANXA1, F13A1, XBP1, HSP90B1, THSD7A, KISS1, CYP19A1, COL4A1, B2M, ITGA5, NIBAN2, TACC2, ERV3-1, COL3A1, AOC1, FN1, AFF1, ITM2B, DLK1, SERPINE1, BPGM, PSG2, VGLL3, EEF1A1, PSG9, SERPINB2, CRIM1, IL6ST, GABRE, ARPC5, TFRC, TM9SF2, TFPI, CLIC4, FBN1, FTL, NUFIP2, TFPI2, TIMP2, FBN2, HNRNPH1, PPP1R15B, RPS6, FLT1, FBLN1, COL4A2, ANK3, PRKCZ, DAPK1, TENT5A, CTSB, INHBA, MFSD2A, STS, HSPB8, PAPPA2, SPTLC3, PPP1CB, MAN1A2, SAT1, JUND, LAPTM4A, CD164, C1orf115, CSH1, ACTG1, ACSS1, DDB1, RHOBTB3, PGF, MCL1, DDX17, CEBPB, STT3B, TUSC3, EBI3, ARF1, STAT5B, ACADVL, MAFF, PAPPA, H2AC6, TGM2, AHR, EPAS1, PTTG1IP, EPS8L1, WSB1, MBNL3, ACTB, KRT23, NECTIN3, SLC43A2, PSG6, SERINC5, CDKN1C, GRN, CSF3R, KRT19, OAZ1, ADM, GLUL, MAN1C1, CALR, SPARC, SPINT2, H4C3, HSPB1, H1-2, DLG5, CSH2, H1-4, MEST, CHSY1, GAPDH, RBBP6, FURIN, SDC1, SLC38A2, HEXB, SGPP1, TINAGL1

Column: srep13336-s2.xls-Protein_coding_genes_Normal-Unnamed_1
Caption: Supplementary Data S1
Genes (198): IFI6, PSG2, TENT5A, SGPP1, FTL, JUND, PSG11, TFPI2, ANK3, STT3B, CRIM1, EIF4A1, MARCKS, MMP11, FURIN, EEF1A1, COL4A1, RPN2, RBBP6, SQSTM1, H4C3, CD59, CGA, CAPN6, HSPA8, HSD17B1, FN1, SPINT1, MAN1C1, LAMC1, BSG, FLT1, PSG5, GABRE, KRT18, RPS6, SPARC, H1-4, HEXB, SRSF5, SERPINE1, SERPINB2, OAZ1, SVEP1, TINAGL1, SERINC1, STAT5B, PPP1CB, SPP1, ARGLU1, ITM2B, EZR, GAPDH, PSG6, PSG4, COL1A2, ARPC5, CSH1, SLC43A2, IFI30, VIM, HSPA5, CEBPB, DLG5, ITGA5, DDX17, TACC2, CALR, ACTB, EBI3, TXNIP, PLPP3, RHOBTB3, CYP19A1, HBB, H2AC6, IGFBP3, MAN1A2, PEG10, LNPEP, UBC, HSP90B1, CD164, SLC7A2, P4HB, MCL1, KISS1, PSAP, COL4A2, EEF2, SDC1, EGFR, EPAS1, PSG9, HTRA1, RHOB, FBN1, KMT2C, AFF1, SPINT2, PRKCZ, ERV3-1, FBN2, PPP1R15B, THSD7A, MTMR4, CDKN1C, MAFF, PAPPA, NUFIP2, PGF, MFSD2A, PLIN2, CTSB, AOC1, HNRNPH1, CANX, DAB2, KRT23, MEST, ACADVL, DDB1, H4C4, PSG1, RPL4, ALPP, GLUL, HSPB1, COL3A1, CHSY1, CLTC, MBNL3, SERINC5, RHOBTB1, SLC2A1, TM9SF2, STEAP4, ADAM12, TUSC3, CSH2, B2M, ACTG1, F13A1, NECTIN3, PSG3, AHR, ARF1, H3C2, PAPPA2, EIF4G2, TFPI, VGLL3, SAT1, INHBA, STS, SLC3A2, CSF3R, IL6ST, DLK1, GDF15, EPS8L1, KRT19, NEK7, TIMP3, TNKS2, CLIC4, AMFR, LAPTM4A, EVA1B, CD63, ANXA1, DAPK1, BPGM, HSD3B1, ADM, AHNAK, AZIN1, C1orf115, FBLN1, SPTLC3, DUSP1, WSB1, RASA1, GRN, ACSS1, HSPB8, ATP1A1, IGF2, PTTG1IP, TGM2, XBP1, FSTL1, ITGB1, H1-2, SLC38A2, TIMP2, NIBAN2, TFRC

Column: srep13336-s2.xls-All_genes_PE-Supplementary_Data_S1_Top_200_transcripts_and_protein_genes_with_the_highest_measured_gene_expression_in_FPKM_in_the_studied_pregnancy_outcomes
Caption: Supplementary Data S1
Genes (129): CSH1, AOC1, HBG2, HSD17B1, HSPA5, SPINT2, TFPI2, PSAP, EGFR, COL4A2, H1-2, DAPK1, OAZ1, ADAM12, GDF15, PSG9, CD63, FN1, EPAS1, CYP11A1, PSG4, FBN2, EBI3, PAPPA, MMP11, CD59, SLC43A2, IGFBP3, H2AC6, HTRA1, RHOBTB1, MCL1, MBNL3, SAT1, AZIN1, FLT1, GAPDH, TENT5A, CDKN1C, SLC2A1, GPC3, C1orf115, EEF1A1, HSP90B1, PLPP3, ADM, LNPEP, RHOB, COL3A1, FBLN1, SLC7A2, CCSAP, SQSTM1, INHBA, KRT19, PLIN2, MFSD2A, HSPA8, PSG11, SVEP1, ACTG1, CAPN6, RASA1, H4C3, SPTLC3, ARRDC3, RBBP6, CLTC, ANXA1, CGA, PRG2, CTSB, HSD3B1, SEMA3B, TIMP2, IGF2, AHNAK, TIMP3, TFRC, DAB2, SERINC5, COL4A1, STT3B, H1-4, PSG2, SERPINB2, PEG10, STS, SERINC1, H2AC20, NIBAN2, NEK7, TGM2, SDC1, CEMIP2, DUSP1, B2M, CSH2, KISS1, ITGB1, CALR, CYP19A1, EEF2, RHOBTB3, MAN1A2, PPP1R15B, ANK3, FURIN, ALPP, CRIM1, RPS11, PSG3, DDB1, SERPINE1, ITM2B, KMT2C, KRT23, TPT1, TM9SF2, CANX, HBB, VIM, MAN1C1, CRH, H2BC4, AMFR, HEXB, JUND, VGLL3

Column: srep13336-s2.xls-All_genes_PE-Unnamed_1
Caption: Supplementary Data S1
Genes (130): HBG2, MBNL3, PLIN2, SPTLC3, ITM2B, H4C3, CCSAP, HEXB, DUSP1, SLC2A1, H3C2, TPT1, IGFBP3, SAT1, TGM2, CD59, COL4A1, CRIM1, CAPN6, JUND, PPP1R15B, HTRA1, AZIN1, INHBA, FURIN, SPINT2, ADAM12, EEF1A1, KRT23, FN1, SLC43A2, MAN1C1, NIBAN2, EGFR, HSD3B1, DAB2, CRH, LNPEP, HSP90B1, RHOBTB3, CYP11A1, MMP11, DDB1, FBLN1, H2AC20, SERPINB2, ITGB1, PAPPA, CSH1, GAPDH, EPAS1, PSG2, EBI3, AHNAK, HBB, RASA1, KRT19, KMT2C, C1orf115, VGLL3, CALR, DAPK1, CLTC, H1-4, SQSTM1, GPC3, SERINC1, RBBP6, TIMP2, RHOB, OAZ1, EEF2, CSH2, AMFR, B2M, CANX, HSD17B1, PSG9, SERINC5, GDF15, STT3B, PSG3, SDC1, SEMA3B, COL3A1, SVEP1, CDKN1C, CEMIP2, PLPP3, ACTG1, ADM, VIM, PRG2, ARRDC3, RHOBTB1, HSPA8, RPS11, MAN1A2, FLT1, HSPA5, CTSB, H1-2, PSG11, KISS1, SLC7A2, ANXA1, IGF2, TFPI2, ALPP, PSG4, CD63, COL4A2, FBN2, STS, H4C4, CGA, SERPINE1, NEK7, TIMP3, TM9SF2, CYP19A1, ANK3, TENT5A, PEG10, AOC1, PSAP, MFSD2A, TFRC, MCL1, H2AC6

Column: srep13336-s2.xls-Protein_coding_genes_PE-Supplementary_Data_S1_Top_200_transcripts_and_protein_genes_with_the_highest_measured_gene_expression_in_FPKM_in_the_studied_pregnancy_outcomes
Caption: Supplementary Data S1
Genes (191): HTRA1, ARRDC3, B2M, DDX17, RPLP0, SERINC1, MTMR4, EEF2, HEXB, HSD17B1, CYP11A1, SQSTM1, DUSP1, TIMP3, KRT23, STAT5B, TFPI, LNPEP, STS, ITGA5, LVRN, CD46, SERPINB2, RPL4, SLC7A2, SYDE1, CD59, HSP90AB1, ITM2B, SERPINE2, TIMP2, C1orf115, ARGLU1, HSPB8, KRT18, PSG9, DNAJC3, EIF4H, FURIN, KMT2C, RHOBTB3, MAN1A2, PRG2, CTSB, AHNAK, AHR, SPP1, SERPINE1, KISS1, SVEP1, NECTIN3, RBBP6, PLIN2, CEMIP2, TNKS2, EZR, HSP90B1, PSG3, IGFBP3, KRT7, OAZ1, MAN1C1, SDC1, SPARC, PSG11, RPS6, FBLN1, FN1, RASA1, COL4A1, HSPA5, SLC2A1, HSPB1, AOC1, CDKN1C, CYP19A1, CLTC, TFRC, COL4A2, ACTB, CD63, GDF15, CHSY1, CAPN6, RYBP, SAT1, MBNL3, INHBA, HSPA8, VIM, SPINT2, CRIM1, VGLL3, SLC43A2, PLPP3, PTTG1IP, PSG4, PSG6, STT3B, DAB2, CSH2, HBB, IFI6, ADAM12, RPS14, TINAGL1, TMEM59, DAPK1, JUND, RPL37A, XBP1, MFSD2A, FSTL1, H2AC20, PGF, GPC3, PSAP, SERINC5, FBN2, ADM, TFPI2, PSG2, TENT5A, FTL, AFF1, RHOBTB1, COL3A1, EEF1G, IGF2, HTRA4, ARPC5, EEF1A1, GAPDH, HSD3B1, RPN2, H2BC4, SLC38A1, EBI3, H1-2, CGA, CLIC4, KRT19, CSH1, CALR, PPP1R15B, TM9SF2, DDB1, EPS8L1, EGFR, HBG2, ANK3, MCL1, NEK7, H2AC6, H1-5, CANX, CRH, SLC38A2, PLCL2, ITGB1, AZIN1, BSG, UBC, FSTL3, RPS11, RPS12, TGM2, MMP11, H4C3, EIF4G2, H1-4, SRSF5, ALPP, IFI30, ANXA1, SGPP1, FLT1, CEBPB, EPAS1, NIBAN2, RHOB, LAPTM4A, SPTLC3, AMFR, PEG10, TPT1, ACTG1, ARF1, PAPPA, CCSAP, H4C8

Column: srep13336-s2.xls-Protein_coding_genes_PE-Unnamed_1
Caption: Supplementary Data S1
Genes (197): TIMP3, PRG2, FSTL1, ALPP, AHNAK, TMEM59, AZIN1, B2M, TPT1, STT3B, TFRC, CEMIP2, INHBA, HBB, ARRDC3, HSP90AB1, EPAS1, IFI30, FN1, SPTLC3, HSPA5, MMP11, LNPEP, LAPTM4A, RPS6, H1-5, TFPI2, RHOB, SGPP1, TXNIP, CRIM1, IFI6, STS, FURIN, PLPP3, TENT5A, ITGA5, CD59, RBBP6, RPLP0, CALR, SLC43A2, EPS8L1, MBNL3, FTL, TFPI, CHSY1, H4C6, KRT18, VIM, TINAGL1, ARF1, HSPA8, DAPK1, H1-4, XBP1, LVRN, HTRA4, EIF4H, RYBP, CTSB, DNAJC3, FBLN1, MTMR4, H1-2, H3C7, COL3A1, UBC, CLTC, HSPB8, HSD3B1, CD46, PSG4, PSG11, ACTB, FSTL3, IGFBP3, H2AC20, AMFR, STAT5B, H4C2, MFSD2A, CSH1, H2AC6, PPP1R15B, HSPB1, PTTG1IP, IGF2, PSG9, HEXB, COL4A1, TGM2, MAN1C1, SYDE1, RPS11, KMT2C, HTRA1, KRT23, SPARC, GDF15, EEF1G, EBI3, CCSAP, RHOBTB3, NECTIN3, C1orf115, FBN2, DAB2, ARPC5, RPN2, FLT1, SDC1, HSP90B1, SERINC5, EIF4G2, ARGLU1, PAPPA, ADAM12, SPINT2, RPS12, EGFR, KRT19, TM9SF2, SQSTM1, KRT7, EEF1A1, ITM2B, PSG6, CAPN6, BSG, EZR, RASA1, HSD17B1, MCL1, ITGB1, KISS1, ADM, SLC38A1, CLIC4, CD63, NEK7, DUSP1, NIBAN2, CGA, SERPINE2, COL4A2, SLC2A1, CYP19A1, ANXA1, AHR, PLCL2, TIMP2, CSH2, H2AC8, SRSF5, DDB1, PSAP, PGF, CRH, SVEP1, H4C8, PEG10, GAPDH, DDX17, AFF1, CANX, PSG2, CYP11A1, PLIN2, SPP1, ANK3, H4C4, JUND, MAN1A2, RPL4, SERPINB2, AOC1, HBG2, CDKN1C, RPL37A, EEF2, H4C3, PSG3, VGLL3, H3C2, TNKS2, ACTG1, OAZ1, RHOBTB1, SERINC1, SAT1, SLC38A2, SERPINE1, CEBPB, RPS14, SLC7A2, GPC3

Column: srep13336-s2.xls-All_genes_SGA-Supplementary_Data_S1_Top_200_transcripts_and_protein_genes_with_the_highest_measured_gene_expression_in_FPKM_in_the_studied_pregnancy_outcomes
Caption: Supplementary Data S1
Genes (133): CRH, RASA1, HSD3B1, AHNAK, PSG6, PAPPA, SLC43A2, EEF2, EZR, TIMP3, FBN2, NECTIN3, TFPI2, VGLL3, NEK7, PLPP3, ERV3-1, MFSD2A, PGF, IL6ST, HSPA5, EPAS1, SVEP1, HBG2, FBLN1, CSH1, HSD17B1, PSG11, DAB2, ITM2B, MMP11, CDKN1C, HBB, DAPK1, PSG5, SERPINB2, FTL, B2M, PSG3, H1-4, H2AC6, TIMP2, SAT1, GAPDH, FURIN, CGA, DUSP1, DDB1, TENT5A, CYP11A1, CLTC, SPP1, MCL1, SERPINE2, ACTB, TGM2, RHOBTB3, SERPINE1, FN1, EGFR, COL4A2, JUND, GRN, COL3A1, IGFBP1, CANX, COL4A1, SERINC1, PEG10, PSG4, SPARC, SLC7A2, PLIN2, MAN1C1, STT3B, EPS8L1, CRIM1, HEXB, FLT1, ITGB1, GDF15, LNPEP, RHOBTB1, SLC2A1, PSG1, STS, SQSTM1, H1-2, KRT19, H4C3, SDC1, RHOB, ALPP, TFRC, ACTG1, INHBA, SPTLC3, MAN1A2, RBBP6, ANXA1, ADAM12, TM9SF2, SPINT2, CYP19A1, ARRDC3, SEMA3B, VIM, CD59, HSPA8, AOC1, HSP90B1, CSH2, SRSF5, PSG2, TINAGL1, CAPN6, NIBAN2, CALR, PSAP, OAZ1, EEF1A1, HTRA1, HSPB8, IGFBP3, SGPP1, IGF2, EBI3, PRG2, C1orf115, PAPPA2, PSG9, KISS1, MBNL3

Column: srep13336-s2.xls-All_genes_SGA-Unnamed_1
Caption: Supplementary Data S1
Genes (134): COL4A1, TXNIP, OAZ1, TENT5A, MAN1A2, SAT1, PLIN2, HSPA8, DDB1, MMP11, CANX, EBI3, HSD3B1, IGF2, PAPPA2, PSG6, IL6ST, EEF2, FURIN, CYP19A1, C1orf115, TM9SF2, GAPDH, CGA, DAPK1, ARRDC3, CSH1, PSG3, FTL, RBBP6, CYP11A1, ADAM12, NECTIN3, RHOB, PSAP, HBB, PEG10, SDC1, COL3A1, DUSP1, SERPINE2, PSG11, CD59, KISS1, SLC43A2, TIMP3, HSD17B1, ACTG1, PAPPA, HBG2, RHOBTB1, NEK7, TFPI2, INHBA, FLT1, CLTC, FBN2, FN1, NIBAN2, VGLL3, SERPINE1, PSG2, SLC2A1, HSP90B1, MBNL3, ITGB1, MCL1, EPS8L1, CALR, IGFBP3, SPP1, ANXA1, SERPINB2, HSPA5, PSG4, H2AC6, H4C3, ERV3-1, EEF1A1, PGF, SEMA3B, CRIM1, MFSD2A, TGM2, EZR, EGFR, RHOBTB3, FBLN1, ITM2B, AHNAK, VIM, STT3B, LNPEP, STS, JUND, HSPB8, TIMP2, MAN1C1, PLPP3, PSG9, PSG1, H1-2, TFRC, CRH, IGFBP1, SLC7A2, HEXB, SRSF5, SPINT2, SGPP1, RASA1, ALPP, GRN, SQSTM1, COL4A2, CAPN6, B2M, KRT19, H1-4, SERINC1, SVEP1, PSG5, GDF15, PRG2, HTRA1, AOC1, DAB2, CDKN1C, SPARC, ACTB, CSH2, TINAGL1, EPAS1, SPTLC3

Column: srep13336-s2.xls-Protein_coding_genes_SGA-Supplementary_Data_S1_Top_200_transcripts_and_protein_genes_with_the_highest_measured_gene_expression_in_FPKM_in_the_studied_pregnancy_outcomes
Caption: Supplementary Data S1
Genes (195): PSG4, CYP19A1, RHOB, AZIN1, CTSB, STS, SERINC1, DLG5, PGF, H2BC4, CRIM1, PSG3, PPP1CB, MCL1, DAB2, LAPTM4A, VIM, LNPEP, MFSD2A, TINAGL1, ARHGAP26, SRSF5, PSG9, NEK7, RHOBTB1, PAPPA, FSTL1, PSAP, PAGE4, MEST, PSG11, SPINT2, DDX17, PLIN2, KISS1, H1-4, ARGLU1, STT3B, HNRNPH1, HSP90AB1, MAFF, MAN1C1, TNKS2, SLC38A2, KRT23, PSG5, PTTG1IP, KMT2C, DAPK1, STEAP4, CALR, ACTB, CGA, EEF2, CYP11A1, HSD17B1, TFRC, NECTIN3, CANX, SLC43A2, PAPPA2, COBLL1, HSPA8, PRG2, NIBAN2, SPTLC3, SAT1, SERPINE2, IGFBP3, RASA1, CEBPB, CCSAP, FBLN1, TGM2, FN1, RPL4, EPS8L1, AMFR, CTSL, EIF4H, COL4A1, ERV3-1, OAZ1, MYH9, ARRDC3, PPP1R15B, TIMP3, HSPB8, ADM, RPS8, EFEMP1, HSPA5, SLC7A2, IFI6, COL3A1, RPN2, GPC3, PSG2, H4C3, INHBA, CDKN1C, ACSS1, CRH, ACTG1, ARF1, ANXA1, HSD3B1, HTRA1, SPARC, EIF4G2, RBBP6, SVEP1, FBN2, ITM2B, TIMP2, TFPI2, HBG2, IL6ST, IFI30, SQSTM1, RPS11, COL1A2, H1-2, CAPN6, CEMIP2, TUSC3, SYDE1, IGFBP1, GDF15, EEF1A1, MTMR4, TENT5A, B2M, GAPDH, CD63, CLIC4, JUND, CSH2, FTL, CD59, HEXB, RYBP, CD164, SGPP1, ITGAV, RHOBTB3, EZR, FURIN, EBI3, DDB1, EGFR, MBNL3, SPP1, EPAS1, DUSP1, TM9SF2, HBB, KRT19, MAN1A2, NUFIP2, AFF1, RPS6, SLC2A1, PEG10, TFPI, MMP11, PSG6, IGF2, DLK1, ISM2, C1orf115, AHNAK, CLTC, VGLL3, HSPB1, KRT18, FLT1, ADAM12, AOC1, HSP90B1, CHSY1, FBN1, ITGB1, BSG, PLPP3, SDC1, ALPP, H2AC6, GRN, COL4A2, PSG1, ITGA5, SERPINB2, CSH1, SERPINE1

Column: srep13336-s2.xls-Protein_coding_genes_SGA-Unnamed_1
Caption: Supplementary Data S1
Genes (197): ACTB, DDX17, TNKS2, LAPTM4A, H4C3, DUSP1, CEBPB, MFSD2A, CGA, ARF1, PSG6, EGFR, NUFIP2, SGPP1, HSD3B1, IFI30, CYP11A1, PSG2, HNRNPH1, STT3B, CLTC, KISS1, PSG1, MTMR4, PRG2, AZIN1, SERPINB2, HSP90B1, PAPPA, TM9SF2, ERV3-1, SERPINE2, CYP19A1, HBB, HSPA8, FTL, INHBA, SLC38A2, ACTG1, MCL1, DAB2, PSG3, CCSAP, ARHGAP26, SLC43A2, HSP90AB1, TENT5A, CRIM1, MAFF, KMT2C, RASA1, KRT19, STEAP4, PSAP, COL4A2, BSG, CRH, EPAS1, PAPPA2, FN1, PSG11, MEST, PAGE4, TUSC3, SPINT2, AOC1, EZR, PSG9, EPS8L1, JUND, COL3A1, DLK1, RPL4, RHOBTB1, LNPEP, RPS6, ALPP, OAZ1, PGF, DLG5, AFF1, CALR, TIMP3, RHOBTB3, SAT1, RBBP6, CSH1, AMFR, ARGLU1, COBLL1, SYDE1, ISM2, ADM, SQSTM1, HEXB, H2AC6, VIM, RHOB, ARRDC3, SDC1, COL1A2, HSPB8, KRT18, FURIN, HSPA5, FBN2, HSD17B1, EBI3, SERINC1, C1orf115, GRN, SRSF5, MARCKS, FBN1, SPARC, PEG10, STS, AHNAK, FLT1, MBNL3, SPP1, EEF2, EIF4H, TGM2, DDB1, ADAM12, VGLL3, ACSS1, TINAGL1, PSG5, H4C4, RPN2, PLPP3, PPP1CB, MAN1C1, CD164, GPC3, SERPINE1, IGF2, HSPB1, IGFBP3, HBG2, CAPN6, SVEP1, PPP1R15B, KRT23, TFPI, RPS11, CD59, PLIN2, GAPDH, NIBAN2, H1-2, IL6ST, FSTL1, H1-4, SPTLC3, CTSB, MMP11, CLIC4, CHSY1, HTRA1, NEK7, TFPI2, PSG4, CEMIP2, EIF4G2, ITGB1, IFI6, SLC7A2, CD63, EFEMP1, CTSL, ANXA1, ITGAV, FBLN1, CSH2, CDKN1C, RYBP, PTTG1IP, TFRC, ITM2B, ITGA5, COL4A1, IGFBP1, NECTIN3, B2M, MAN1A2, GDF15, DAPK1, TIMP2, RPS8, MYH9, CANX, TXNIP, SLC2A1, EEF1A1

Column: srep13336-s2.xls-All_genes_GD-Supplementary_Data_S1_Top_200_transcripts_and_protein_genes_with_the_highest_measured_gene_expression_in_FPKM_in_the_studied_pregnancy_outcomes
Caption: Supplementary Data S1
Genes (141): HBG2, PPP1R15B, DUSP1, MAN1C1, CSH1, ERV3-1, HSPA5, TFPI2, EBI3, PSAP, PLPP3, STT3B, TFPI, CLTC, ITGA5, DAPK1, SLC43A2, CALR, H4C3, EGFR, SEMA3B, PSG2, HSD3B1, RBBP6, HSPA8, TFRC, SDC1, PAPPA2, SERPINE1, RHOBTB3, COL4A1, EEF1A1, CAPN6, CANX, RHOBTB1, TNKS2, AZIN1, MBNL3, AOC1, SLC7A2, SERINC5, RHOB, H2AC6, MAN1A2, H1-2, HSP90B1, PSG9, FOS, RASA1, COL3A1, CDKN1C, SQSTM1, EPS8L1, AHR, HSD17B1, SGPP1, THSD7A, CYP19A1, TM9SF2, PLIN2, NEK7, KMT2C, PTTG1IP, SPP1, TENT5A, TGM2, B2M, SERPINB2, LAPTM4A, DDX17, ITM2B, ANK3, JUND, NECTIN3, PSG3, SERINC1, VGLL3, FBLN1, HSPB8, SLC2A1, CGA, DAB2, CRH, SPTLC3, AHNAK, SAT1, FLT1, OAZ1, GPC3, PSG11, LNPEP, DDB1, MMP11, AFF1, BPGM, PEG10, ALPP, FBN2, PSG5, EVA1B, GDF15, ITGB1, CD63, CD59, TACC2, HTRA1, MCL1, PSG6, HSPB1, CRIM1, ADM, CSH2, CEBPB, NIBAN2, KISS1, SVEP1, STS, COL4A2, CHSY1, PAPPA, TUSC3, EEF2, VIM, FURIN, ANXA1, PSG1, MTMR4, ADAM12, KRT19, EPAS1, TIMP2, KRT23, MFSD2A, AMFR, PGF, ARRDC3, FN1, PSG4, HBB, SPINT2, C1orf115

Column: srep13336-s2.xls-All_genes_GD-Unnamed_1
Caption: Supplementary Data S1
Genes (142): OAZ1, SERINC1, PEG10, GDF15, SGPP1, SLC7A2, EBI3, ARRDC3, DDX17, H1-2, PPP1R15B, RHOBTB1, KRT19, VGLL3, PTTG1IP, ITGA5, COL4A2, COL4A1, EPAS1, H4C3, CSH2, VIM, CEBPB, HSPB8, NECTIN3, DDB1, PSG5, HBG2, AHR, DAPK1, PLIN2, AOC1, CRH, H4C4, RHOB, STT3B, MCL1, MAN1C1, NEK7, FN1, EEF2, STS, H2AC6, FOS, FURIN, TUSC3, LAPTM4A, CANX, PSG6, CRIM1, SQSTM1, HSPB1, TACC2, CALR, LNPEP, DUSP1, TFRC, PSG3, TFPI, B2M, CYP19A1, CD59, TFPI2, SPTLC3, CSH1, TM9SF2, SLC2A1, PAPPA2, AMFR, RBBP6, MFSD2A, SDC1, CD63, AHNAK, RHOBTB3, KRT23, HTRA1, ITGB1, MBNL3, ADM, BPGM, HSPA5, SERPINB2, CGA, PGF, TGM2, COL3A1, HSPA8, CHSY1, ANK3, PSG1, MMP11, ALPP, MAN1A2, DAB2, EGFR, HSP90B1, FBN2, PAPPA, CLTC, SLC43A2, EEF1A1, PSG11, NIBAN2, ITM2B, PSG4, SPINT2, FLT1, GPC3, AZIN1, PSG2, SVEP1, JUND, ERV3-1, FBLN1, AFF1, MTMR4, SERINC5, SPP1, KISS1, SAT1, EPS8L1, TIMP2, CAPN6, CDKN1C, KMT2C, SERPINE1, SEMA3B, TENT5A, HSD3B1, HSD17B1, PLPP3, TNKS2, EVA1B, C1orf115, THSD7A, PSG9, RASA1, ANXA1, HBB, ADAM12, PSAP

Column: srep13336-s2.xls-Protein_coding_genes_GD-Supplementary_Data_S1_Top_200_transcripts_and_protein_genes_with_the_highest_measured_gene_expression_in_FPKM_in_the_studied_pregnancy_outcomes
Caption: Supplementary Data S1
Genes (195): IGF2, FN1, ARF1, GRN, FOS, MAN1C1, NECTIN3, USP9X, RBBP6, SDC1, DAB2, STAT5B, INHBA, WSB1, ANK3, EGFR, HBB, CANX, CD59, H1-2, HSPB8, SGPP1, ADGRG6, COL4A1, SERPINE1, CRH, EEF2, AOC1, AZIN1, EIF4G2, DUSP1, CYP11A1, SLC43A2, PSG9, H1-4, SLC7A2, ANXA1, AHNAK, TNKS2, LNPEP, TUSC3, DDX17, TIMP2, ARPC5, C1orf115, ALPP, CD63, CD46, CRYBG1, SQSTM1, FBN1, PSAP, IFI30, H2AC6, PLPP3, ARRDC3, PSG3, AHR, MBNL3, EVA1B, HBG2, AFF1, RHOB, STT3B, ITGB1, HSPA5, KISS1, CSH1, CAPN6, COL3A1, EEF1A1, MTMR4, CLIC4, AMFR, MAFF, RASA1, ZBED6, EBI3, GABRE, TACC2, HSP90B1, EPS8L1, XBP1, ACSS1, LAPTM4A, MFSD2A, ITGA5, ITM2B, RHOBTB1, IL6ST, CDKN1C, OAZ1, ARGLU1, CTSL, CCSAP, GLUL, TFRC, FLT1, FBLN1, NEK7, RPS6, PAPPA2, DAPK1, PAPPA, SAT1, PSG6, RYBP, PPP1CB, ADM, KRT19, KMT2C, NUFIP2, B2M, EPAS1, STEAP4, CD164, PTTG1IP, PKIB, EIF4H, PSG5, SPTLC3, ACTG1, CGA, BPGM, DDB1, VIM, RHOBTB3, TINAGL1, KRT23, CALR, STS, FBN2, H2BC4, PPP1R15B, PEG10, H4C3, TGM2, TM9SF2, SPP1, CEBPB, HSD3B1, EZR, CSH2, RPN2, CTDSP1, SERINC5, NIBAN2, FURIN, CYP19A1, COL4A2, JUND, PSG4, CLTC, HEXB, TIMP3, THSD7A, TENT5A, ITGAV, ERV3-1, ADAM12, TFPI2, DLG5, GPC3, PRKCZ, HSPB1, TRPV6, SPINT2, HSD17B1, PSG2, GDF15, TFPI, PGF, MCL1, TBX3, PSG1, MMP11, SRSF5, CRIM1, SLC2A1, VGLL3, HSPA8, CEMIP2, PLIN2, ACADVL, SVEP1, MAN1A2, PSG11, SERPINB2, SLC38A2, DNAJC3, IGFBP3, SERINC1, PLAC1, CHSY1, HTRA1
